Paper: PMC4725642
Gene lists read by software from the paper's tables and supplementary files (Rummagene). Names were converted to human gene symbols, whatever the organism studied; row order is not kept.

Column: dddt-10-405.nxml--Formulation
Caption: ATR-ISG formulations with the observed and predicted responses of these formulations is listed in **Table 2**  Composition of atorvastatin in situ gel formulations and their observed and predicted responsesF1F2F3F4F5F6F7F8F9F10F11F12F13F14F15F16
Genes (10): F11, F9, F7, F8, F2, F5, F10, F12, ATP5PF, F3
